Paper: PMC6968856
Gene lists read by software from the paper's tables and supplementary files (Rummagene). Names were converted to human gene symbols, whatever the organism studied; row order is not kept.

Column: pone.0227882.s001.docx-0-gene_id; pone.0227882.s001.docx-0-gene_symbol
Caption: Tables 4 and 5 respectively. The entire list of significantly DEGs is presented in **S1 Table**  Complete list of all DEGs identified (up- and down-regulated) in term twin myometrium versus preterm singleton myometrium (contrast 3), including all gene biotypes; protein-coding transcripts, pseudogenes, antisense genes and long intergenic noncoding RNAs (lincRNAs).(DOCX)  Click here for additional data file
Genes (84): AADAC, ACP7, ACTC1, ADAMDEC1, ADAMTS4, ADRA1D, ALPP, ANXA8, AOC1, APOE, ATP8A2, CCL5, CD177, CD3E, CD7, CDH1, CHI3L2, COL17A1, CSH1, CSH2, CXCR6, DMKN, DPY19L2, DSEL, DSG2, EPHB1, FBXO32, GATA3, GCM1, GNLY, GPR174, GSTM2, GSTM3, GZMA, HLA-DOA, HLA-DQA2, HLA-G, HSD3B1, HTRA4, IL19, IL21R, IL2RB, ISLR2, ISM2, ITGAD, KCNG1, KCNH1, KRT16, KRT18, KRT7, LBP, LVRN, MMP1, MS4A3, MYH3, NOG, NOTUM, PAPPA2, PCSK1, PDE11A, PDZK1IP1, PLA2G7, PLK5, POPDC3, PRG2, PRL, PRR15, PSG3, PSG5, RBP4, RGS11, RORB, S100P, SCUBE1, SEC11C, STAR, TMEM200A, TNFRSF18, UCHL1, UPK1B, VGLL1, WFDC1, XAGE2, XCL2
